Paper: PMC6284788
Gene lists read by software from the paper's tables and supplementary files (Rummagene). Names were converted to human gene symbols, whatever the organism studied; row order is not kept.

Column: v1.xml-Table_3-Gene
Genes (24): STC1, INHBC, SFMBT1, SLC22A11, SLC16A9, SLC22A12, BAZ1B, BCAS3, RREB1, IGF1R, SLC2A9, VEGFA, GCKR, PDZK1, MAF, OVOL1, CARMIL1, SLC17A1, UBE2Q2, PRKAG2, ATXN2, ORC4, NFAT5, ABCG2
